Source: Rummagene, which extracts columns of genes from supplementary tables. Genes are given as human symbols even where the study used another organism, and not in the table's order.

Genes (23): HNRNPA2B1, RBM15B, METTL3, ALKBH5, YTHDF3, RBM15, FTO, METTL14, ZC3H13, IGFBP1, IGFBP2, VIRMA, YTHDC2, FMR1, WTAP, LRPPRC, RBMX, IGFBP3, YTHDF1, YTHDF2, METTL16, HNRNPC, YTHDC1
Column: Table_1.xlsx-S2-Table-S2_The_23_m6A_modification_regulators
Caption: assay, using StepOne (Applied Biosystems, Waltham, MA, USA). The primer sequences are presented in **Supplementary Table S1**  Click here for additional data file

Genes (31): PITPNC1, CD48, PSMB9, RNF144B, SERPINB6, DOCK11, SP100, IFI16, USP54, PLXNB1, OGFRL1, OAS2, AKAP7, IL16, PTGFRN, HMGB3, SCARA3, IQCK, APOL3, HLA-DQA1, F3, PAK1, HLA-DPB1, IL12RB1, DSC2, STOM, HOMER3, SLC4A7, ROGDI, IRX5, MATCAP2
Column: Table_1.xlsx-S4-Table-S4_Identification_of_differentially_expressed_genes_associated_with_the_m6A_phenotype
Caption: assay, using StepOne (Applied Biosystems, Waltham, MA, USA). The primer sequences are presented in **Supplementary Table S1**  Click here for additional data file

Genes (2248): DGKD, ATP2C1, FBXO31, USP6, ITGAL, N4BP1, CDH20, GPR174, SERPINA10, OR51A7, TAF9B, TM4SF5, BMP2K, FTHL17, ADGRF4, GPRIN1, SIDT2, PCLO, LAS1L, TET1, ANKRD50, IQCN, NBPF8, OAS1, ALG6, LENG1, PIEZO2, OR51A4, VPS13D, CRBN, PMPCB, FAM135B, TRANK1, DDX50, ALG13, ITGA10, CC2D2A, ITGB1BP1, COL11A2, ASXL1, MECR, CLP1, OR1A2, CALR, COL6A3, UTRN, YBX2, CLSTN1, TMX2, POU3F2, PRAMEF15, CCDC171, RAB40A, ZMAT1, HERC2, SPPL2C, ACO2, RBPJL, ETV1, TRIM38, CPSF1, DLGAP5, SLITRK3, ZNRD2, APH1B, NUP210L, CFAP44, AQP9, HPS5, PCDH11X, CDT1, NLRP8, KCNU1, PMFBP1, GLIS3, RUNX1, MYOM3, ZNF519, SLC25A44, AFG3L2, CCDC102B, UBE2H, ZNF33B, PTCD3, ITPR3, STARD13, PASK, ASXL2, CLTCL1, RPTN, CUL9, ACKR3, RBM48, EPGN, ARHGAP35, CGN, CHD4, DENND2A, POSTN, CFAP20DC, MEF2D, HUWE1, WDFY3, RBAK, MOAP1, OR3A2, DHX38, EIF2AK4, PKD1L2, ETFRF1, OR2AJ1, GPC6, RIN3, ZNF157, GRM2, SLC35G3, SETX, YEATS2, FBXO6, ZFHX4, LRCH4, RAP1GDS1, S1PR4, DDX60L, ATOH1, PSG2, LCOR, SLFNL1, PIM2, SNX11, SPRR4, LILRA4, ZNF611, DOK7, ATP6V1D, XPC, ATP6V1C2, CNTNAP2, KBTBD8, SLC25A25, BRINP3, ELP2, SIMC1, APBB3, CIITA, SRA1, ZNF74, SRSF2, RAI1, C4orf36, HRC, MYOC, LAMA3, CFAP61, PSMD10, RBMY1A1, LRRTM2, KRTAP5-10, PITPNC1, DMTF1, SERPINB12, SIX3, MYH4, DCAF8, BRS3, SMAD9, CAMKK1, ADIPOR1, PPP1R3A, DEPDC5, MAN1B1, KLHL18, SH2B1, IFI35, GOT2, CEBPA, LIMD1, FBXL2, TXNIP, IFNLR1, PDC, NKRF, ZBTB33, THADA, RNF38, SULT1B1, PCDHGA2, FBXL19, GRIK5, ADGRG4, TUBA3D, AQP1, GOT1, DAGLB, ZCCHC7, RPL27, TAF1L, NUP62, SPTBN4, MYO9A, HYOU1, FAM47A, CYP2B6, GBP1, VSIG4, TSKS, KATNAL2, TUBG2, AXL, CLEC4F, KMT5B, OR8B4, OR5AP2, TCEAL4, KIDINS220, EP300, KIF4A, CPXM1, CHD3, FAHD2B, OR11H12, EPHA10, ANKRD17, PACS1, MAGI2, PPP6R3, FAM133A, MYCBP2, CSRNP3, MKRN2, HIVEP1, ABCA5, SCFD2, TASOR2, CYP4F11, ST6GALNAC4, TDRD10, ITSN1, UPF1, XIRP2, FCGRT, NRTN, FUT8, MAP3K9, KRAS, GABRG2, RPL6, PLOD1, COP1, TLN1, ROR1, DYNC1H1, TEKT1, GPSM1, LINS1, XRN2, BCO1, SH2B3, PYGO1, EXT1, RIN2, DOP1A, SCTR, NRDE2, TUT4, OR10G3, SLC17A3, ACTBL2, UNC79, STX19, ZNF875, JPH1, DHX32, RIPOR1, PI4KA, ABCA13, NFIC, TNRC18, PRDM9, KASH5, RNF135, RGL1, SUFU, BMP6, RWDD1, CELSR3, NRCAM, TXNDC17, RABEP1, CRHBP, MAPKBP1, RAB5IF, PEAK1, KIAA1614, CCDC60, CDAN1, PLXNA4, ITSN2, ZBTB39, EIF2B4, SETBP1, FGF11, ARHGEF5, AHNAK, DVL2, PDE6A, HSPG2, JAKMIP2, CNTNAP5, ANK2, ACSM1, OR5AS1, PRKCG, FCGR3A, CWH43, DSCAM, GALNT18, RAP1B, PLPPR4, HNF4G, OAS3, ROS1, ADCY5, PCDH7, RGS2, PRDX4, DNAH10, ZNF780B, RBM11, ARHGAP21, PMS2, DOCK9, EXOC3L2, ZNF133, ATP11B, RNF216, ODF4, GOLGA1, RNF19B, BCL11A, MBOAT1, MRPL43, ADAMTS1, NPAS3, TMEM132D, KMT2D, SLC1A6, HSH2D, ALDH1A3, FAT2, ELF4, CCR10, TCF7, SMG5, DHX36, PCSK5, RNF25, SPESP1, THBS4, MSMO1, BRCA2, CEACAM5, BLTP1, DMRT3, MYO5B, BTNL8, GYS1, TMEM231, RAPGEF6, VWF, NHERF1, CHAT, PAGR1, TRPC5, PTH1R, ALMS1, KIAA1217, SMPDL3A, ASPH, MON2, CAND1, SLC39A7, DSG3, RAB39B, MYL9, MARVELD3, WNK1, SPTB, DKKL1, ENPP2, NRXN3, MTMR4, CHRNA2, ADAMTS9, RBP3, ZNF518B, GOLGA6B, CD320, ENPP6, TTF2, PTPN11, CNOT4, CACNA1E, IGDCC4, SLC7A9, RFC3, RNF123, TTC33, NRF1, NACA2, TBL1X, CCDC54, KDM5D, VTN, SLC16A14, TACC2, ARL3, TUBB3, DUSP26, UBA1, SLC52A3, LARP1B, AHNAK2, NAPSA, GRK2, ACADS, TMPRSS13, LRRN4, AKR7A2, ZFP69B, TSHR, BLMH, DHX33, TRPM3, SNCAIP, SF3B4, USP9Y, CLASP2, YWHAZ, KRT19, MS4A6A, PDZD2, EVPL, LRRK1, FRMPD3, SLC7A13, CLEC11A, AQP7, AKNAD1, ECHDC3, STAT2, SALL3, ABCG1, RNF213, OR52D1, UBN2, RELN, RGSL1, ISCA2, MAGEB10, WAPL, MRTFB, ZNF214, AHR, BMPER, APOB, ZNF638, CALM3, CPAMD8, TRPM4, ACTR5, CIMIP2A, CFTR, ARHGEF15, TRMT5, DNAH8, NLRC5, WSCD1, CIC, BUB3, TLE6, MUC17, SLC35F3, ALAS2, ATP13A5, KCNK18, BAX, ARAP2, NBPF15, ZBTB7B, SNRNP200, MYB, APOL2, PCDHA8, ALCAM, CAP2, CPNE9, FBXO11, LRP6, LMX1A, UBAP2L, RCL1, CCL17, RNF220, LEPROTL1, IRGC, CSF1, PREX1, SFXN2, ARHGEF2, SERPINA12, ABCB7, DUOXA2, CLCN5, EPOR, COL18A1, PROM2, CAMKV, SEL1L2, ZHX2, MFSD2A, EFS, GPR6, DIS3, CMYA5, SDC2, PCDH1, IFT56, FBXO42, ARHGEF4, EED, SLC14A2, BCR, USB1, RASGRP2, PPP1R10, BOD1L1, GIGYF1, SH2B2, NFRKB, WNK2, FAXDC2, ZBTB44, ANKFY1, ADD1, UNC5CL, KDM3B, GCNA, ILDR1, MSH6, TTLL12, NEK10, CRACR2A, UQCC1, AMPD3, GIGYF2, LILRB2, ATF4, MAEL, RTL8A, NDE1, LPO, P2RX7, HIVEP2, WNT11, SLC71A1, HOXA9, POLG, SPAG4, FBXO30, GTF3A, SUPT3H, COL13A1, ZBTB16, ORAI1, SMTN, KIF26B, TUBA3C, KIF2B, HSD11B1, GEMIN4, GNAI1, CCL11, CDK11A, UBR4, KIF13A, MPI, NAA15, CSMD3, ACP2, SCN5A, PRAMEF17, TRIM71, SLC35A5, ZNF548, KCNA2, ATG14, SUGP2, HINT3, LTBR, NEBL, NMUR2, BTG1, TTBK2, SLC18A2, B4GALT5, CACNB2, SURF1, ITIH6, NLRP11, UGT2B17, DOCK8, ZNF75D, TROAP, OR2AG1, CIMIP4, IFT140, ANGPT2, DNAH3, SLC23A3, TNC, GAB4, OR8B12, MTMR1, CLN3, DLG5, NBEAL1, MYLK, ITIH1, PIWIL4, SYT3, EPHX3, ZNF827, JAML, SACS, KMT5A, HEATR4, DLX6, GFRA2, RXYLT1, NBAS, PTCD1, GOT1L1, CCKBR, PDGFRB, ZNF816, ERCC1, TFAM, BCORL1, CDH13, CHRM5, BICD1, PABPC4, BRPF1, PHF3, CRB1, EDC4, DBNL, MX1, WIPF1, HCK, DCLK1, OBSL1, KLHL2, HPS1, OR13C5, MMP24, OR52E8, LRRC43, KHDRBS3, MID2, ZNF687, GPR101, GJA4, BTF3, IDO1, NLRP13, PCDH20, FLG, AK9, CATSPERD, GCM2, TMEM67, GPD2, SLC26A9, CCL21, ENO2, MEGF10, ZBTB3, DNHD1, F2RL1, BARHL2, ABCC3, SEC16B, CLDN2, PFKFB1, PPFIA3, BNC2, SIPA1L3, TRNT1, NIPBL, EFCAB12, USP42, MUC16, NDRG2, GPR15, WDR7, ZFP42, CNTLN, ADGRG3, SF3B3, USP5, EXOG, TTC21A, MEPE, SLC25A52, GPATCH8, IP6K3, PHF6, LMTK2, KCNN3, OR4B1, IGF2, PLEKHO2, FLOT2, NEK3, DNMT3B, ZNF835, CFAP300, NUP98, DCAF1, MUC4, SIGLEC1, ZNF460, HORMAD2, PDE7B, RBBP4, USP10, GNB1, TUBA3E, IGSF10, CFAP65, MYC, SCAF1, STAG3, FBXW12, NBPF1, COL4A5, BANK1, MAGED1, CHD8, LIAT1, NID2, SHB, PDILT, SERINC4, SCN10A, KIF3C, CFHR2, COL5A1, ZFYVE26, CAMK2G, SPATA21, NUCKS1, PDS5B, RAB2B, FBXO3, TRIM27, FANCM, CAPRIN2, CAGE1, OR5P2, MBIP, PRB1, CYP2C18, ZNF594, KIT, RIPOR3, PCDHGA8, PIK3CB, B4GALT2, ANKHD1-EIF4EBP3, ESRP1, ZFP57, RABL2B, ACO1, TBC1D2, GUCY2C, AVL9, RMND5B, LRRC58, LMAN2, SAXO2, OCRL, ATXN7L1, H2AC16, PTPRT, KCNC1, NFATC4, MACO1, ADGRA3, FKBP8, MNS1, KAT6B, UNC13A, GAREM1, LCMT2, COL24A1, CLDN11, STC1, SMC6, ZNF225, MEX3B, DLC1, PSMD1, THRAP3, SLC44A5, DNMT1, NUBP1, SEMA3A, PIP5K1C, ABCA4, KNTC1, NIPSNAP1, KIF5A, ICMT, ZNF502, ATP8B2, WDR35, SPATA31G1, MED1, DAB2IP, ADCY2, OBSCN, P2RX4, C6, NRXN2, ACTL8, PAN2, SZT2, COX11, LDB1, KRT13, LRP1, RTN4RL1, CUL1, DMXL2, CHST6, OR2H2, KDM2A, ITGA7, CADPS, SYNGAP1, EZH2, TOPBP1, GABRA4, IQGAP2, GLB1L2, GLT8D2, PCDHB16, MCHR1, ADAM12, HBP1, HJV, IL36A, TXLNG, ZSCAN26, CYP26A1, MYADM, CEP290, SFXN1, IGSF9, CDH16, F8, LOXL2, RAVER2, SH3TC2, PHF1, TENM3, COL4A6, VWA3B, ARHGAP10, ENTPD5, VPS41, COL5A3, AACS, ADGRE2, ATP2B2, UFSP2, SECISBP2L, PKNOX1, DOCK1, ACSF3, RP1L1, SCAF8, POC1B-GALNT4, CCNB1, ZFP64, RPL4, TBC1D21, CACNA2D3, MAP6, SIRAL1, ASB11, SSTR4, RALGPS1, RASAL2, TAF2, PLXND1, SNRPA1, NFE2, CATSPER1, CAMTA2, BCHE, HID1, DHX40, PPP3R2, TDRD1, TUBA1A, SCAND3, GRAMD2B, DIPK2A, SNX21, B3GALT5, TAT, LILRA2, DSEL, BEST3, NPHP1, LRBA, ALDH4A1, ZNF180, FOXM1, TCL1A, TRAM1L1, OXER1, PKHD1, MDC1, UBP1, TECRL, RPS3A, NARS1, CACNA1S, SCN1A, NUDT22, ACAN, L3MBTL1, ARL11, SPEN, ACSM2A, NOMO1, ZBED4, NUFIP1, CDH26, CCT8L2, CEACAM21, LRIF1, ZNF14, EPB41L4A, PLP2, MAU2, PNMA2, POLA2, DLD, SCN3A, MTERF3, SH2D4B, RYR2, FBXL12, WNT10A, SUPT5H, BLZF1, CRYBB3, TMEM50A, CIART, ADAMTS12, RAD23A, LZTS1, IFT80, RRP12, NKX2-3, PRDX2, FAM167A, USP16, WEE2, PDCD2L, MEI1, WIZ, PKD1L1, MAGEA11, ZNF136, R3HDM1, TUBGCP6, DIO2, EGR1, DUSP1, OR52L1, KRT39, ASXL3, AGAP4, KLB, SLC28A1, GRK7, CTNNA2, HNRNPF, TUBB8, MAN2B1, PLCE1, AGXT2, ZNF229, DAG1, CC2D1A, OPRM1, TESMIN, GALNTL6, TRAF1, B3GALNT2, DNAH17, H1-8, MED21, INTS13, BTBD16, ABCA12, PPP2R3A, WNK3, MYH13, ZNF836, ADGRE3, LEO1, PCDHA4, NCKAP5, CST4, PROX2, PTPN14, TBC1D8B, EEA1, NR2E1, CPLX4, ZSCAN20, SLC33A1, PRDM16, SYT5, DOP1B, TNNC2, GRIN2C, IAH1, PEX13, MCM3, NCAPG, MED13, ADAMTS16, CENPF, AURKC, FERD3L, ALG12, AFDN, NRXN1, DRG1, IFI44, KCNJ14, KIAA1549L, CES2, CACNA1B, MROH5, EXO5, SYNRG, TBC1D32, NLRP5, MYO1B, MAP3K14, DST, RRAS, TYRO3, XRCC1, XPOT, EIF4G1, COL7A1, DOCK5, DBX1, SMC3, WDR27, ETV6, SLC22A7, SLC22A10, TJAP1, MYO3A, PKN3, KATNA1, EFHC2, GRIK3, MAP4, PPP1R18, CNOT6, CDC16, CELF1, IQCF1, GTF2H1, XPO4, VPS13C, TAX1BP1, C2orf78, MAP7D2, TRIP10, PABPC3, ITGB5, CEP76, IGF2R, GALNT17, CNGA3, RBMX2, RIF1, GZMB, KMT5C, FSIP2, SESN2, HAUS8, PSMD5, PCDHGA10, SLC43A1, NCOR2, PHACTR1, C7, PGM3, GTF3C1, OTOA, TEX13B, CD40LG, TPH1, SYNE1, EHD2, UGT2B4, NRN1, TAS2R60, DOCK7, TBC1D8, RFX4, ZNF683, GRM3, PRR12, ACOT11, ATP8B3, CYP19A1, SSX7, GRIK4, TFEB, TEKT4, GARIN4, GUCY2D, RINT1, KRTAP4-2, LRRTM1, RAD21, NEURL4, NPAT, CCNA1, DSCAML1, HSD3B1, NLRP14, MXRA5, DTX3L, NCAN, KLHL1, TMEM160, PDZRN3, CCDC180, SNX1, ATP10B, GREM2, MNDA, OLFML3, TBX15, KPRP, CD3G, PRAMEF2, KANK4, CNKSR3, RLN3, OAS2, WDFY4, SLC39A13, XKR4, COX18, CSNK1G1, TRIM65, ACOT9, PGBD1, NLGN4Y, HELZ, ZNF577, OXA1L, TRIM48, BAIAP2L1, TMEM8B, BTAF1, POM121L12, CNOT6L, PLAA, LRRC15, MAP2, BMP10, VLDLR, SRY, CATSPERB, MAMLD1, PTCHD1, LRFN3, PEAR1, OTOF, PRUNE2, ANKRD42, PCYT1A, PRPF8, TTLL8, MAST2, PRRC2B, CDK2, SAXO6, ZNF491, MYF5, MASP2, KCNH8, LAMB2, EPHA4, PLEKHG6, NPIPB5, SLC7A10, KMT2A, ITGA6, ECM2, RAG1, ITGB1BP2, LCE3C, C4BPB, USP9X, FREY1, WRN, TASL, ULK2, KAT2B, ADAM11, NRAS, FSD2, LAMC3, FAM161B, SETD2, GC, PIK3C2B, GNRHR, SLCO1C1, EMC1, GTPBP1, G6PD, AARS1, GMCL1, TBX2, IRF9, TRIM13, NPTXR, GLI3, CNGB1, KATNB1, MC3R, SMARCC2, CCS, RHBG, RPA4, EPHA3, TTC39A, CUBN, NUP205, OIT3, ZNF776, HIP1, ZNF148, ZNRF4, ZNF783, GLI1, BRCC3, VPS50, PRDX6, ZNF423, RUNX1T1, KCNE3, TMEM47, NPAS4, ANK1, SLC17A7, ZNF592, CASP3, CSMD1, CLEC5A, COL6A6, CENPE, COL4A2, THRA, STK33, SPTBN1, NEB, TAAR8, RPS6KA6, NF1, TECTA, BAG3, ARID1A, SYVN1, XYLB, DAB2, PCDHGB6, KDR, RP1, ATG16L1, TMC1, QSOX1, PARL, ODAD2, GNA15, UBE2G2, GPBP1, CAPN13, RUVBL2, TTC4, CDON, HIVEP3, SCARA3, CEP85, HYAL4, JCAD, HDAC4, RCC2, TJP1, TLCD5, UNC5A, GPC4, IQSEC2, GPATCH3, CELSR1, RALGAPB, DOCK3, HSD17B1, FEZF1, ANKZF1, NPAS2, FEZF2, FAM124A, BAZ1B, UBR5, ATP2A2, PGM2L1, ALDH6A1, SI, C1RL, ASB9, TMEM108, RYR1, ZNF630, ALK, IMMP2L, CASQ1, LRRIQ4, KIF16B, ZNF384, NAA38, SPOCD1, ZNF622, DLEC1, GOLGA6L10, ANO2, UTP20, TENM1, PHKG1, USP19, LENG9, MOCOS, ARHGEF3, NTRK3, NUP155, HKDC1, GALNT2, PRKD3, ASAP2, PMEL, TF, UNC45B, SPMIP4, PHF19, HMBS, GRIN3A, DNAH11, PPL, GPM6B, BBX, PCDHB3, DPEP3, ARHGEF9, CNOT1, KIRREL2, GOLGA6L9, TPM3, ZSCAN25, C10orf120, INHBB, PGK2, MGAT5B, WTAP, LYPLA2, GPBAR1, MSRB1, SPTY2D1, BTBD1, ITGAD, SLC6A13, KARS1, ATP6V1C1, BEND7, FAM117A, RSL1D1, ENAH, VCAN, ABCA10, WT1, RXFP4, VILL, ASS1, SPHKAP, ADARB1, CARMIL1, FGD6, IPO7, GAS7, KIF15, STYXL1, RYR3, RBM15, MACF1, PSME4, POLI, TCAF2, ABCB6, LGALS12, ROCK2, CTR9, HELLS, NLRP2, EYA4, ADCY10, KLHL5, TRIM15, MYD88, NEIL1, DOCK10, INKA2, SRCIN1, NAA35, PCDHGA5, OFD1, VASH2, ASB15, CFAP54, CCDC40, AMZ1, RNF5, ARMH3, ARHGAP18, PPP2R1B, YAE1, GDF5, USP25, C9orf78, ZNF556, PCDH15, NOMO2, IDH3A, EXD1, PIK3AP1, ARSJ, PBRM1, JPH2, BFAR, SLC47A2, ITCH, CORIN, NPM1, SIGLEC11, GNB3, ADAM30, POC1A, PRKAB1, DISP1, RPS6KA1, SLC22A8, SDSL, EPB41L2, ETV2, OSBPL9, SETD3, USP34, GON4L, BTD, DCTD, PLA2G4C, ZNF142, SVEP1, SH3BP4, CCDC141, USH2A, IPO4, PAPPA2, TTLL2, ABCA9, NEK5, GML, TMTC4, LGALS4, PCDHB6, SNX8, INVS, LSM4, ANKRD30A, SSC5D, KCNH7, HOXA5, DPH2, KCTD1, LRP1B, ADGRE1, ETV3, GSPT1, CATSPER4, ANKRD12, TFRC, LDHC, TTI1, STAT5B, TEX19, SOS2, DCTN1, OR4Q3, TPO, EVC2, ANO1, EDC3, PIF1, QRICH2, CSNK2A2, CEP162, H3C4, FYB2, TMEM139, TNNT2, USP48, AMT, ARHGAP24, CCDC24, NTSR2, SLC1A1, MCHR2, DHCR24, PABPC1, SPATA31A3, H6PD, BTN1A1, PLEKHG2, DBX2, ZNF420, CLPX, ZNF155, NLRP3, ECD, STRC, HNRNPH1, CREBBP, ABCC8, MFSD6, TNNI1, UBQLN3, PLSCR4, ICA1L, SLC38A12, SLAMF7, PIK3C2A, ANO3, PSMC5, MRPL9, LRRFIP2, NCOA5, MCM10, ZNF354A, TTC7B, JMJD1C, TLR4, E2F8, ROBO2, ENTPD1, SYN3, CAPN7, CCNF, TMED7-TICAM2, DHCR7, ZBTB12, SERPINB4, KCNA3, DENND1C, APBA2, SRSF11, VEPH1, PRAG1, PDP2, SLC2A4, RPL18, COL12A1, IGFL1, RHOBTB1, XKR6, IMMT, LYAR, HOXB13, RNF152, ATP6V0A2, IDH1, ATP2B3, TTBK1, BMPR2, INTS6L, TMEM102, GUCA1A, PLA2G3, SF3A3, KCNT1, SUZ12, HIPK1, ERBB2, SYT1, SSH3, MTO1, TENT4B, NR1D2, FAM151A, CDH23, MYO18A, CYBB, CADM3, EPC2, RASSF1, SLC7A7, HDAC3, DPP3, STK10, NUP93, TMED9, DNAJC30, ANXA11, WDR46, GOLGB1, BICRA, MICB, ARHGEF1, ZAN, NIFK, COL2A1, KPTN, RCSD1, SIX6, AKAP12, OGDHL, UBR2, MYO1D, ARHGEF10L, ATF7IP, TP53, MTMR3, TPI1, PRX, NBPF26, ZNF646, FHDC1, RBM12B, RAPGEF2, OR6B2, NOL4L, PABIR1, ADCY3, STRN, MEGF8, ANXA7, SOX6, RBM14, CACNG2, TMEM168, PTPRR, TAF6L, IDE, TTLL7, PIP4P2, TUBA1B, DDX23, DNAH7, NPHS2, ITPRIP, PCDHGA1, CCT4, C3, FREM1, NIPAL3, KANSL1L, TMT1A, ZNF367, DPYSL5, LAMB1, BSN, STEAP1, C11orf16, PCGF2, DPY19L1, DCX, IMPG1, MFSD2B, ANKS1B, SMG1, SORCS3, PSMB10, CHMP1B, CD34, TRPM8, MUC5B, ZSWIM4, RSPO4, LRCH3, LRRC30, HERC1, FOXI1, CALML4, SREBF1, MTMR8, NCAPG2, PCDHA5, TMEM18, ARHGEF6, CLCN4, ZNF205, SUGCT, DUOX1, HNRNPK, GATA2, RPGR, NPNT, KIF21A, RFX3, FLT3, RAB24, PXYLP1, MRE11, TLE3, DNMT3A, CHAF1A, PKNOX2, MGST3, EGFLAM, ZNF813, CTF1, HLA-B, WDTC1, CNTNAP4, ADGRG7, ACOXL, TRIM35, FHIP1B, IL36R, DESI1, CASKIN2, NTNG2, PTPRZ1, MEIOC, NLRC4, PUF60, ZNF761, TMEM138, CENATAC, ZNF614, FGD5, MFN1, JAK3, ACSS3, CCDC183, ZC3H18, TCEAL6, SLC11A2, SPC25, HDAC2, DPYSL3, PIGU, PPP2R3C, RSF1, CBLC, UBTF, CDV3, TANC2, CX3CR1, OTOP1, CYP4F12, SLC25A24, MEFV, PABIR2, RAD51, LYVE1, CDC42BPB, DNAH9, TMEM200A, XRCC6, R3HCC1L, ITGAE, NR1D1, NCCRP1, KRT20, SEC62, SPAM1, MOSPD2, ZNF839, GRIN2B, ABI3BP, ZNF8, KCNH2, ZNF669, VPS26B, CNOT12, NEU3, BBS12, NHS, KMT2C, FLNA, TNR, MRGPRX2, KIF22, GRAMD1C, TOP1, GPR176, RBFOX2, ARHGEF18, LATS1, TAPBP, BCAN, CST6, SLC6A3, FLRT1, TNRC6C, TBX18, EFCAB6, DIAPH2, ZNF197, ASAP1, MICAL2, CLCN1, SUPT20H, STX7, SAMD10, TCF20, SRR, PTPN5, SLC24A4, NBEA, ZNF83, KRABD4, TCHHL1, LY75, PRPF3, SHC1, ESCO2, PCDHAC1, DSC2, UNC5D, KLHL31, AURKAIP1, PARP14, PLA2G2D, GRM8, LMOD1, MED12, ATG4C, PUS1, UPP2, PLXNA2, TUBB4A, GSTK1, MS4A1, CREG2, FANCC, NFIX, MCM2, TUSC3, GRM4, CR1, RPL29, VARS2, EVC, TRA2B, SUDS3, FARP2, RPS10-NUDT3, MLH3, ANGPTL2, ELMO1, IDH2, CTSS, PPP4R3A, ELMOD1, TIGD7, SMC5, GRIK2, MROH2B, REV3L, KCNS2, CCNE2, NLRP1, DNAJB2, MTOR, STAT5A, SLC9A4, NTN4, STOML1, LDHB, ADAMTS18, MAGEA4, KLF17, C1orf105, SLC38A6, MTUS2, KHDRBS1, PHLPP1, HECW1, PKHD1L1, KLF15, PYGO2, CCDC47, TRAK2, PBXIP1, AP3S2, CENPN, CDYL2, ADSS1, DNAH2, RBBP8, C2CD5, BAZ2A, CD163, RTKN, TRIO, GPR50, NPC1L1, SDK1, CHUK, GABBR1, TMEM63B, POLR1A, TNFRSF11A, SYNE4, ZNF217, FURIN, KDM6A, EDEM2, ACSS1, TUBB1, SMG6, SBK1, GTF2IRD1, C1orf210, KANSL1, C1QA, PRKCQ, BRMS1, FAT1, SYNE2, LNX1, CXXC4, SLC22A23, ARHGAP32, GK2, CLCN2, MEPCE, SPIN3, CEP192, PPP4R4, VDAC1, DNAJC7, CDH3, KDM3A, ADAMTS17, DHX15, DYRK4, SEMA6D, SMC1A, BTBD7, MAP3K11, SLCO6A1, CELF5, ISX, SLITRK1, CPXM2, CA1, DCHS2, SLC43A3, MASP1, DELE1, OR2T10, SAMD9, IZUMO1R, SHANK1, ADORA2B, TMCO5A, RETSAT, ADGRA2, RBM27, NBPF10, PLOD2, CTIF, GPX2, DYRK3, TMEM119, PPCS, THY1, TNN, KNOP1, DHRS7B, PPP2R2B, B3GALT4, SLC27A6, OR13H1, LRTM3, CAMK4, LIMS2, DEUP1, OSBP2, EZR, SLC22A6, POLR1B, KRT4, ZNF311, SAGE1, CST2, THRB, KIRREL3, AMOTL2, LRIT1, RIMS1, DVL3, SMAD4, SPTBN2, ZSWIM6, MTUS1, SELENOO, ADNP, NBPF11, AMER1, SLCO5A1, KPNB1, FARSA, MMP25, GCN1, FGF8, C5, CCR3, PTK2B, C22orf42, CAMTA1, NUGGC, ATG10, CD74, NCR2, TRRAP, CPNE3, CLDN6, THSD1, RPL32, RBM3, CRISPLD1, KRTAP24-1, TCERG1L, KCNH3, ETS1, PAF1, PGD, BRD4, MTCL1, SELENON, ZPBP, DHX8, ELAVL1, POLR2E, KCNJ6, PKM, PRC1, TFR2, MTPN, EPB41L1, MDM2, PHIP, GBP4, GDAP2, NRAP, BRCA1, DNMBP, ERBB3, AGBL2, OR2Y1, ZFC3H1, CNOT3, TSPAN2, LAMA4, ZNF440, AP2B1, GRK5, CXCR6, GCAT, TCEANC, HECTD4, TAP2, CXorf58, CC2D1B, HS3ST3B1, FEM1A, GRWD1, CHD6, NCBP3, SUMO2, NSG2, C1R, EXOSC3, LRRTM4, CEP350, TET2, XIRP1, GPR156, RPGRIP1, SCUBE3, FLT1, RP9, HACE1, UTP3, KLK3, GPR179, DCDC1, PMS1, ACACA, OR2M3, SLC2A6, PDE1B, TAGAP, SH3PXD2A, RFX2, MED29, TANC1, ANKS6, SNX6, GRID1, SLIT2, FCHO2, CTC1, SALL2, MYH1, ZNF667, ADAT1, DIXDC1, CD164L2, ANKRD44, NR2E3, IQGAP3, STK32A, POU5F1, ARHGEF11, LAMA1, TRPM6, LPCAT3, ABCG4, TCAF1, STAG1, GABRB1, SLC18A1, KLHL12, CASP10, PDE9A, MDN1, GAPVD1, AMELX, TSC22D4, SYT17, SLC22A16, JOSD2, TCF4, CAT, SLC22A17, PRKG2, PCF11, FRA10AC1, EXOC7, TMEM131, SERPINA4, SPACA1, STEAP2, SLC6A20, NPC1, AP1G1, PRR23E, KNL1, IL17RE, AQP5, FCAMR, FMN2, IGSF9B, PPP3CA, ATAD5, ZNF250, STRIP2, LAMA2, FBN2, SLAMF9, XRRA1, ZDHHC3, FCGBP, NODAL, CECR2, SYNJ2, APLNR, ISLR, TTN, AOAH, GJB3, SIN3B, SYTL2, CSTF2T, OR7D4, NBPF14, ITPR1, KIAA1958, SYNJ1, PDK4, FNIP2, ZNF91, KMT2B, OR10H1, HCN1, USP11, PIAS1, HTT, ILRUN, CEMIP2, CBFB, CIT, TSG101, TRIM28, GPAT4
Column: Table_1.xlsx-S8-Table-S8_Mutation_frequency_of_mutated_genes_in_tumor_somatic_mutation
Caption: assay, using StepOne (Applied Biosystems, Waltham, MA, USA). The primer sequences are presented in **Supplementary Table S1**  Click here for additional data file

Paper: PMC8650218
